Gene lists read by software from the paper's tables and supplementary files (Rummagene). Names were converted to human gene symbols, whatever the organism studied; row order is not kept.

Genes (12): XPOT, RRP9, TRIM38, CDC45, PSMA7, NME1, SRM, EIF2S2, GAPDH, PLOD2, CCT6A, MAD2L1
Column: ADVS-12-2411285-s001.docx-0-Gene_name

Paper: PMC12021106
